Paper: PMC7532576
Gene lists read by software from the paper's tables and supplementary files (Rummagene). Names were converted to human gene symbols, whatever the organism studied; row order is not kept.

Column: 12885_2020_7470_MOESM11_ESM.xlsx-DEGs_and_common_DEGs-Unnamed_1
Caption: and 67 normal samples in GPL570, 120 PC samples, and 112 normal samples in GPL62**4**  Additional file 11: Table S4. Differentially expressed genes among four groups and common DEGs
Genes (1095): ST6GAL2 ASPM MYRIP OSMR MDK STYK1 NGB GNB4 CBS SACK1H CTNND2 DTNA SYT13 MSRB1 UGT8 MCUB REG3A NPR3 SPAG4 ENTPD1 DNAJB9 ANKRD36 NDNF STAMBPL1 SPOCK1 HACD4 CLIP4 TBXA2R E2F3 GLT8D2 MAT1A PMAIP1 PDLIM7 SCNN1A NPY1R ITGA1 CCL18 EEIG2 OLR1 MUC1 CXCL14 CHST11 SLPI EPB41L4B IRAG2 SMC4 NEB FZD2 TCN1 GAS2 STON1 CDH3 CDCA7 NT5E FAP ENO2 PRSS2 TRIB2 SYTL2 GAMT CPA1 BACE1 DSG2 TOX3 H2BC4 ZWINT OPN3 TGFBI TPM4 CYP3A5 RBM20 REG1B TEX11 RAB4B C5AR1 SLC2A3 TIMP1 CEACAM6 S100A10 GBP2 MUC20 KIRREL2 INHBA HOXB7 HOXB6 FKBP11 KLK1 TMC5 POGLUT2 CIMAP1B EPYC SPRR3 CAPG PDZK1IP1 EPS8L3 TIGAR EPHA3 FBXO32 CXCR4 NCEH1 NRCAM HTR2B LGALS3 TACSTD2 TFEC FN1 PCDH7 SLC16A6 RAB23 CYB5A XRCC4 AGR3 ADGRG6 PAK3 TFAP2A PPP1R1A LMO3 CYP2S1 AHNAK2 BGN ZNF532 TPBG SERPINB3 SKIL DGKH CAMK2N2 STEAP1 CENPK ALKAL2 HOXB2 ST6GALNAC4 BNIP3 TCEAL7 PFKP ABHD17C RAB31 ADAMTS2 SLC25A45 KIF23 REG3G GJB3 FCGR2A COL4A1 MT1M ALOX5 PPP1R3B CELA2B GCNT3 PDPN ANTXR1 BEGAIN TCEA3 RTP4 EHF PHGDH PCSK5 PTPN12 LACC1 CACNA2D1 CRISP3 ZNF462 CUZD1 DCBLD2 FHL2 TRIM29 NUSAP1 EGR2 MATN3 ASAP2 GPHA2 SLCO1B3 CCKBR CCDC69 UGT2A3 SLC2A1 P2RX1 NDC80 MUCL3 SACK1D SLC38A6 ITGBL1 FSCN1 PMEPA1 MTMR11 PXDN CSTA CFB ARHGAP26 MLPH DIRAS3 TNFRSF21 GABRP SKAP2 COL8A1 KIAA1217 MT1H MSR1 PSMB9 ACVR1 STC2 ERO1A SERPINE1 ADAMTS6 RAPH1 B4GALT5 KIF1A TFF2 MX2 INS PNLIP AMIGO2 FXYD3 MICB VDR ANTXR2 TWIST1 IFIT2 LRRC15 DPP10 EPS8 DKK3 F2RL2 LAMP5 CEL CELA3A FAR2 DHRS12 ADGRF1 CHGA ACADL TMEM52 TYROBP ISG15 KRT8 EPHA2 BTBD19 TNFRSF10A ZG16 COL4A2 CLDN23 TMED6 PHACTR3 ALOX5AP IL7 BIRC3 MPZL2 ANKRD36B AGR2 CLDN11 GIPC2 SLC16A4 OAS3 PTGIS ZC3HAV1L VNN1 AKR1B10 FAM171B FXYD5 AMBP LEFTY1 RGS1 SDC1 TRNP1 GOLM1 CCDC110 TMPRSS15 OAS2 RAI14 LYVE1 OAS1 EGF COL8A2 CXCL3 MAD1L1 ABCG1 ALDH6A1 SV2B DUOX2 FA2H POSTN MXRA5 NMU UBE2S PCLAF TPRG1 S100P PLAAT5 IGFBP2 CP SLC17A4 ITGB8 LOX SFTA2 EMB C1GALT1 MYL9 CLDN18 ITGA3 INPP4B MCOLN3 STXBP6 SGIP1 RIT1 SYCN PGM2L1 DOCK5 TIGD1 CFAP300 DLK1 SLC39A5 MMP7 UBE2T GPR87 C1orf116 CDH11 XDH ZEB1 ANPEP NEK2 CCDC80 CDC42EP5 IGFBP1 PLAT SOX15 ACTA2 LMO7 RRM2 CENPF F5 NALCN TNFSF13B CPA2 CHI3L1 OSBPL10 TIFA LY6D KLB BEX1 BBIP1 AP1S3 XBP1 RNASE6 MUC5B SLC38A5 FXYD2 COL10A1 POU2F3 PRTFDC1 CELSR1 LGALS1 DDC ATP4A MSMO1 CTH SLC39A10 SLC16A5 COL17A1 PRDX4 ARHGAP42 ESRRG MBOAT1 ZNF703 IL1R2 VEPH1 THEMIS2 SLAMF8 AQP1 PIGR SPICE1 HOGA1 DUSP5 GBP3 SGPP2 KIF4A TNFAIP2 RARRES1 PTGS2 MT1X MSN HPSE SFRP5 NAP1L3 SPARC MFAP5 GC H2BC21 TOP2A RADIL APLP1 TMEM154 COL11A1 BCL10 SERPINA5 MT1E DOCK11 HBB CPNE8 UBA6 WNT5A ZNF521 F8 REG1A COL3A1 PTPRS EDNRA CDK1 ENPP1 RNF183 COMTD1 SLC45A3 CORO2A PLA2G7 SCGN HPGD MFAP2 NHS LDLR BNC2 COL5A1 SIPA1L2 NREP RCN1 KPNA2 NCF2 RBP1 TRIM14 ERN1 PRC1 LEF1 MIA SYNC GPT2 ADH1B NR0B2 GMNN PDK4 HMCN1 SLC43A1 SEMA6D SFRP4 TMEM119 EGFL6 SLC7A2 CRISPLD1 AXL ISM1 DPY19L1 PDCD4 SLC26A9 TAGLN TFF3 CRACD PSMD6 MUC4 ASAP1 PRDM1 PLXNC1 COMP HPS3 PROM2 TDO2 AEBP1 HEPH GDA MSLN MYCL KYNU NUCB2 RAP2B MACROD2 PLEKHG1 IFIT1 MMP1 LIPG PAPPA COTL1 NR5A2 CYP4F3 ERP27 ANXA2 SLC4A4 CTSB ADAM28 ANGPTL1 IRAK2 TSPAN2 SGO2 HMMR MNDA TAP2 PERP LOXL1 MGLL HPN RBPJL CLDN1 DOCK10 TMEM158 KLK6 AHR RSAD2 YOD1 SHCBP1 MOXD1 MT1HL1 ECHDC3 IGFBP5 ACTB PLCE1 C9orf152 FGD6 DOCK8 LIPH COXFA4L3 PFKFB3 OXTR LYZ APOH GATM ASPHD2 CENPW KCNN4 S100A6 KRT7 NUF2 GPRC5A RNASE1 SMS RNF186 DACT1 ACAT1 TRIM31 ELF4 LGALS4 BEX5 C7 RAD51AP1 SLC20A1 IKZF2 RGS10 LAMB1 PHLDA2 MICAL2 GNA15 MREG IFI16 LUM WDR72 GPX8 IGSF6 KRT23 ZFPM2 KLF5 PLPP4 NRG4 CCL20 ST6GALNAC1 CHAC1 FLRT3 C6 OSBPL3 TMT1A PLXDC2 TSPAN1 CTRB2 IRAK3 ROBO1 SERPINB5 CTSE JUP KCNK1 TREM1 STIL MT1G CLRN3 GAS2L3 TM4SF1 SLC24A3 NUAK1 PON2 DDX60L ERO1B EDIL3 PRRG1 PIEZO1 SUGCT VCAN CENPU TPST2 PRSS3 BSPRY SFTPC NFE2L3 HOXC6 CMTM3 TGM2 HS6ST2 NRTN PNMA2 ITGB4 CTTNBP2NL C5orf46 NQO1 FYB1 SPX SULT1C2 FNDC1 GPNMB PXMP2 TMSB10 KIF11 CSGALNACT2 CLEC5A WIPF1 MAP3K8 GIMAP2 ADIPOQ SAMD9 SLC39A8 OLFML2B ADAM12 CEP55 CXCL5 PDIA2 TMEM200A SARDH WNT6 IRF7 AREG PSCA SHROOM3 CRIP1 ECT2 KIF14 CXCL12 CLEC11A KIF20A SCARA5 GRHL1 IGFL2 DIO2 MAD2L1 CD58 TNFSF11 LGALS3BP KIF26B GBP1 RETREG1 F2R RHPN2 ITGB2 RGN FANCI SFN LTBP1 ANOS1 BLACAT1 CKAP2 ODAM MN1 RND3 MUC16 ARSL PNLIPRP1 PLIN5 SPACA3 ZBED2 KLK10 EZH2 LY75 ALB CD109 CCND1 OLFM4 GP2 VSIG1 FABP4 LAMA4 ARL4C IL20RB ACTN1 CD47 XAF1 SERPINI2 CAP1 BEAN1 LBH LAYN CLDN4 GSTA3 KLK7 CCNA2 F11 SHISA2 SCEL EPPK1 CPA5 NPC1 ARHGDIG LCN2 PABPC4 FBN1 SLC12A2 FRMD6 HOXB3 EPS8L1 SDR16C5 SAMSN1 LEMD1 LGALS2 FOXL1 CALD1 CKS2 SLC9B2 IFI44L PLIN1 LPCAT4 PLXDC1 FZD7 TGFA PBK EGLN3 CHRM3 CTHRC1 BCL11B IGF2BP2 CD86 AKR7A3 PIWIL2 SQLE PTPRC HSPA6 CKLF LAMC2 PLEKHH2 NT5DC2 CLMP PHLDA1 SMAGP RAB25 AZGP1 AOC1 SERPINB9 IL22RA1 GATA3 A1CF CSTB SIDT2 LY96 PRRX1 ARL14 LIF PROM1 PSAT1 ACSM3 BCAS1 SLC16A10 CFTR FITM1 BEX2 PLOD2 TPM2 SMIM31 PBLD CD55 MXRA8 ESM1 RACGAP1 GPR137B TPX2 COQ8A ANXA10 TENT5C SCD SST PLAU CTRL IAPP LIFR SPRED1 H2BC5 CHML REEP1 TNFSF4 RAB26 SERPINH1 ECM1 CST6 AK4 KRT19 PLAUR HOXA3 MELK S100A11 EPHX4 ADCY7 RAB3D KCNJ16 BUB1B CLPS PRDM12 MMP11 HS3ST1 TGFB1I1 BHLHE40 IFI27 MYOF VIPR2 ADAMTS12 ETV1 BHLHE41 FGL1 LRCH1 MT1F LPCAT2 NIBAN1 DCBLD1 MARCKSL1 TMPRSS4 MMP2 ASPN PRKAR2B SEMA3C SLC44A4 ISLR SRGAP2C DPT GJC1 FERMT1 CLDN2 CXCL8 TOP6BL RNASEL SEC11C HIP1 LAMA3 MEGF6 CCDC102B TFF1 KCNJ8 CST2 PTPRR BTD KIRREL1 FOXC1 DPEP1 CLIC3 SSR4 TNFRSF11A MYMX FAM3B ZBTB16 LY6E EPHX1 MR1 ZBED6 LPAR6 CEACAM7 STS GLS2 COL16A1 INAVA TNFAIP6 C19orf33 CYP1B1 GNMT FOXQ1 S100A4 CLEC2B ABAT DTL CAPN8 HMG20B AOX1 ELOVL6 GINS1 EFNB2 JPT1 NTM CEMIP EPB41L1 PROX1 TSPAN7 HENMT1 MINDY2 EIF5A2 WFDC2 TRHDE COL12A1 PALLD ASPH EPHX2 LXN COL1A2 ADAM9 SYBU CHSY1 PLCB4 IL1RN MYO1E HK2 NNMT KNL1 ANXA1 PAPLN EPSTI1 CEACAM5 SPRR1B GPX2 S100A14 GCAT PKM SLC30A2 SLC6A6 THY1 PLA2R1 TSPAN8 BIK BPGM FAT1 MXD1 PNLIPRP2 MMP10 EPOR ITPR3 SNAI2 PLAAT4 CST4 SAMD15 PI15 SULF2 NTRK2 ITGB5 ANO1 ITGA2 TNC IFIT3 GEM DHRS9 ARPC1B SLC1A1 INTU TNFRSF11B ADTRP SPAG1 PNMA1 RUNX2 ANXA3 PAIP2B NMI DLGAP5 LOXL2 MALL MBOAT2 GREM1 TRIM16 LDLRAD4 MYOC ZG16B MAP4K4 MMP9 PI3 E2F8 SOX4 ZNF365 CPB1 SLC6A14 IGFBP3 DSE LAPTM5 CEACAM1 SULF1 C5 TRIM59 IGFBP7 CAMK2N1 MSRB3 DMD PDZK1 HOPX TMEM97 SLC1A2 S100A16 EOGT MAL2 AQP8 IMPA2 CENPE SERPINA1 MX1 SLC25A15 BTG2 CDC20 MICALL2 SFRP2 FOXF2 SERPINI1 HSD17B8 DKK1 PELI2 GPC6 FUT1 ELAPOR1 COL1A1 SPP1 SRPX2 COL6A3 B3GNT5 PLS1 S100A2 LAMB3 ENTPD3 GATA4 MET ASNS KRT6A CDKN2B CDKN3 TGIF1 ZNF267 ID1 SLC41A1 HOMER2 IL18 TTK CELA3B IFI6 VILL CTRC DPYSL3 BCAT1 PCDHB14 CTSK BASP1 CXCL6 PM20D1 ST8SIA4 SEL1L RPS4Y1 MUC13 LPAR5 PLA2G1B TAP1 KLF15 BCL2A1 SLC3A1 UHRF1 CD9 NABP1 GJB2 SLCO4A1 ACSL5 IFI44 ELF3 SERPINB2 SLC39A14 THBS1 SLFN13 SACK1B FKBP7 CST1 AKAP7 PTGER4 MST1R ALDH1L2 ANKRD22 ST6GALNAC5 COL6A2 ANLN DDX60 NOX4 ELK3 CCN4 NBL1 MMP12 THBS2 TRIM50 MKNK1 ABRACL IGF2BP3 HSD17B6 TMPRSS3 LRRN1 ISG20 WNT2 SUCNR1 HAS3 ECI2 PLAC8 COL5A2 PRR15 CBFA2T3 KITLG BRSK2 CA4

Column: 12885_2020_7470_MOESM11_ESM.xlsx-DEGs_and_common_DEGs-Unnamed_6
Caption: and 67 normal samples in GPL570, 120 PC samples, and 112 normal samples in GPL62**4**  Additional file 11: Table S4. Differentially expressed genes among four groups and common DEGs
Genes (370): COL17A1 AHNAK2 MCOLN3 COL3A1 COL11A1 PNLIPRP1 KRT23 THBS1 MAL2 EDIL3 COL1A1 RBP1 KLK6 FER1L6 SLC3A1 ADAM28 FAM3B CXCL5 CEACAM5 IL1RAP TMC5 SLC22A3 GPHA2 CELA3B CTSE AGR2 PRSS2 CXCL12 TPX2 AP1S3 RAB31 CD109 F8 LRRN1 FBN1 TTN RUNX2 SFRP4 SHISAL2B LGALS2 BACE1 SERPINB5 SERPINI2 LAMC2 ANTXR1 ERO1B CPB1 CLU ACTA2 ITGB6 SLC2A1 CEACAM1 SRPX2 IL2RG CTRL LAMA3 TFPI2 SPINK1 GATM NUCB2 SYBU NRCAM MKI67 OCIAD2 IGFBP5 S100A14 PLAT LPAR3 ARSL ERO1A SLC1A2 GPT2 FAP INHBA GSTA2 GPX2 POSTN EPHX1 BGN GRB14 F2R GP2 TTR SERPINB3 CCDC141 TPST2 PLA2G1B LMO3 BMAL2 REG3A SLC17A4 OR8D4 CORIN HPGD SLPI PTPRR KRT17 SLC6A6 SDR16C5 PDK4 AQP8 AK4 LIFR CHRM3 TFF1 NQO1 SYCN SST IFI44L CELA2B C6 SAMD9 CTSK ERP27 ACSL5 PKHD1 DPEP1 VSIG1 SULF1 COL8A1 IGFL2 TMC7 COL1A2 SLCO1B3 MUC13 DGKH DDX60 AREG NRP2 TIMP1 EDNRA IFI44 G6PC2 TMEM45B ANLN CTNND2 RBPJL TSPAN1 LCN2 SYTL2 IAPP RGN LEF1 STYK1 TGFBI PM20D1 PNLIP SULT1C2 TRIM29 AZGP1 GALNT5 MFAP5 CCL18 INPP4B PAIP2B C5 TSPAN7 SULF2 SEC11C MLPH P2RX1 SLC39A5 ASPN MT1G MBOAT2 AOX1 TCEA3 CLPS DLGAP5 ELAPOR1 PDCD4 OLFML2B GABRP ANKRD22 GPX8 KRT7 GCNT3 TMEM97 ESRRG MUC15 ADGRF1 NPR3 COL6A3 ACADL FXYD3 SPX ANO1 UNC79 CAPG CELA3A F11 MMP12 DCBLD2 TCN1 GJB2 CENPF XAF1 EFNB2 PADI1 TENT5C MMP7 GPR87 DPP10 NOX4 CFTR TGM2 S100A16 PLAU PROX1 HEPH CPA1 ALDH1A1 SLC16A10 ITGA11 CELA2A OLR1 CEMIP BNIP3 MYOF GUCA1C SLC4A4 ADH1B KCNJ16 BTG2 IFI27 PNLIPRP2 HK2 DPT FERMT1 PXDN PLA2R1 MUCL3 MMP14 HOMER2 CLDN18 ECT2 ABAT PDIA2 GLS2 ALB CDH11 DHRS9 LOX LAMP5 ITGB4 DUOX2 CCND1 DPYSL3 PRSS3 BEX1 ANPEP MUC16 SV2B CPA2 MELK TNFAIP6 CD36 ASPM PAK3 FABP4 CD55 OSBPL3 CXCL10 S100P FBXO32 COL10A1 SCEL FNDC1 DCDC2 GPRC5A COL12A1 ADHFE1 CST1 COMP C7 SLC43A1 TNS4 PLAC8 DSG3 GRPR CEACAM6 PKM VCAN TRHDE EPB41L4B SLC6A14 SCGN IGFBP3 MMP1 OR4D5 GREM1 MT1F MET REG3G TRIM31 NT5E ADAMTS12 SPARC PSAT1 CHST9 IL22RA1 LAMB3 PLEK2 S100A11 PCSK1 OAS1 FLRT2 MMP11 ITGA2 CDH3 CP IGF2BP3 GAS2 CEL KLK1 CTRC EGF TMPRSS4 ENO2 SEMA3C PPARG MATN3 SEL1L NRG4 LYZ NIBAN1 CDCP1 MXRA5 COL5A2 KRT19 NR5A2 PBLD MICAL2 SFN LOXL2 FN1 REG1A MALL ANXA10 TSPAN8 EPHA4 FGL1 SLC7A2 SLC16A12 EPHX2 BCAS1 ITGA3 LMO7 ADAM9 EGLN3 SLC38A3 SLC16A4 KYNU CYP2C18 TOP2A SLC30A8 LIPH PLPP4 REG1B SULT1B1 GNMT DKK1 GSTA1 MUC17 EFNA5 TMED6 GC RSAD2 APOL1 ACSM3

Column: 12885_2020_7470_MOESM11_ESM.xlsx-DEGs_and_common_DEGs-Unnamed_21
Caption: and 67 normal samples in GPL570, 120 PC samples, and 112 normal samples in GPL62**4**  Additional file 11: Table S4. Differentially expressed genes among four groups and common DEGs
Genes (269): DPYSL3 CPB1 VSIG1 ADAM9 LOX SYBU POSTN GABRP BTG2 MXRA5 TRIM31 MMP7 CPA2 S100A14 PDK4 SAMD9 BNIP3 GJB2 PXDN TFF1 SFN PNLIP ADAMTS12 DPEP1 PLPP4 RBPJL IGFBP3 ITGB4 ERO1A BGN TPX2 ERP27 GPX2 ERO1B GREM1 FXYD3 DKK1 ANO1 CST1 CELA2B EGF AK4 GNMT NRCAM CTRL LRRN1 NOX4 INPP4B GPHA2 SLC3A1 NR5A2 SULF2 GPX8 MMP1 STYK1 CCL18 COL3A1 SLPI IAPP CD55 SERPINI2 ANLN TMED6 SLC16A4 NT5E CTSK ADH1B PRSS3 GP2 OLR1 SLC4A4 KRT23 CTNND2 LAMC2 TSPAN1 LYZ PDIA2 IFI27 DUOX2 LCN2 IFI44L TIMP1 CDH3 P2RX1 TNFAIP6 SFRP4 SLC16A10 AGR2 TRHDE TCEA3 ABAT SLC2A1 EDIL3 KLK1 IFI44 COMP EPHX2 SLC6A6 CPA1 PLAC8 PNLIPRP1 GAS2 RSAD2 AQP8 SLC6A14 ELAPOR1 INHBA COL6A3 MUC13 FAP KRT19 LMO3 CEMIP ITGA2 OSBPL3 ACSL5 COL1A1 S100A11 CTRC HEPH IGFL2 COL5A2 HPGD ANPEP COL8A1 THBS1 SLC7A2 RAB31 MYOF CLPS MBOAT2 PLA2G1B ACSM3 NUCB2 LAMA3 TOP2A FBN1 DLGAP5 LGALS2 ACADL MCOLN3 NQO1 HOMER2 DHRS9 ANXA10 CXCL5 TMEM97 SLC43A1 MT1F SEC11C LOXL2 IGFBP5 GPRC5A DPP10 S100A16 ANTXR1 PKM BACE1 ANKRD22 TPST2 AOX1 PTPRR NPR3 SPARC MMP11 TRIM29 ECT2 CXCL12 C6 COL1A2 LAMB3 GLS2 CAPG MFAP5 CEL CD109 EDNRA ALB CHRM3 SLC39A5 REG1B MT1G COL17A1 HK2 KRT7 PAIP2B SLC1A2 EGLN3 LIFR IL22RA1 PBLD EFNB2 KCNJ16 ITGA3 SDR16C5 ACTA2 CTSE COL12A1 SLC17A4 SULF1 MATN3 BCAS1 PLAU CENPF GPT2 DDX60 F8 FERMT1 SYCN REG1A SRPX2 COL10A1 FN1 CEACAM6 ASPN DCBLD2 GPR87 S100P PAK3 MUCL3 RGN LEF1 CDH11 GATM EPB41L4B FBXO32 TMPRSS4 PSAT1 CLDN18 MET REG3A AREG SERPINB5 LAMP5 TGM2 TCN1 COL11A1 CFTR VCAN ADGRF1 AHNAK2 AZGP1 GCNT3 OLFML2B F11 FGL1 TGFBI SPX NRG4 SEMA3C F2R TMC5 SEL1L RUNX2 REG3G ADAM28 CCND1 CEACAM1 C5 RBP1 FAM3B MMP12 CEACAM5 PLAT SCEL KLK6 FNDC1 PM20D1 CELA3A

Column: 12885_2020_7470_MOESM9_ESM.docx-0-mRNA
Caption: a total of 146 miRNAs that were predicted to regulate 11 hub genes (Table S**2**)  Additional file 9: Table S2. The mRNA-miRNA pairs predicted by the miRTarBase database
Genes (11): MET CTNNB1 CXCL8 RHOA NRAS CCND1 MMP9 FN1 CASP3 STAT1 FGF2
